Paper: PMC3397951
Source: Rummagene, which extracts columns of genes from supplementary tables. Genes are given as human symbols even where the study used another organism, and not in the table's order.

Column: pone.0041066.s004.docx-0-Primers
Caption: to anneal only to cDNA synthesized from spliced mRNAs. Primer sequences are listed in **Table S3**  Target Genes and Primer Sequences. Primer pairs of selected genes shown in Figure1. gadph is the calibrator gene.(DOCX)  Click here for additional data file
Genes (7): CD14 GAPDH IFNA1 IL2 MMP9 NOLC1 THBS1
